Paper: PMC6476475
Gene lists read by software from the paper's tables and supplementary files (Rummagene). Names were converted to human gene symbols, whatever the organism studied; row order is not kept.

Column: pone.0214144.s002.docx-0-Unnamed_5
Caption: were 17 novel genes (with 15 up-regulated and 2 down-regulated in the BL group) (**S2 Table**)  Differentially expressed mRNAs between the bull (BL) and steer liver (SL) tissue.(DOCX)  Click here for additional data file
Genes (219): TRANK1 INMT GATM PLOD3 ABAT AKR1C4 CXCL3 HSD17B12 ELL2 ALDH1A1 TBATA AHSG PIM1 RRP12 CES1 ECEL1 TNC FGG GPC3 SLC17A4 MBOAT2 ABHD1 SLC13A5 FMO1 SERPINA6 CYP2E1 A2M SLC27A2 CDH17 NR4A1 TTR CA3 STEAP4 PIM3 MT-ND6 GCLC CSAD DDIT4 MOXD1 MX1 ETNK2 CYP51A1 GSTT1 GSTM4 RGS16 TMEM176A FOSB CMBL REC8 ANGPTL4 BCL3 APOA1 ITIH4 MT-ND3 GSTA1 CHIA EEF1A1 LGI4 HS6ST1 FABP1 GSTA2 NGFR NSDHL FMO5 GCSH JUNB FGB AMDHD1 MT-ND1 LDHB TAT BHMT ANKH PHGDH SLC22A2 S1PR3 PLK2 URAD VAT1 SPIDR NUF2 SCD CDKN1A SELENOW DHX8 MACROD1 GSDMB RGN SPTSSA HSD17B2 GSTM1 PCSK5 ACADSB KRT8 A1BG ITGAV PC DCDC2 TMEM45B CLU CPN1 SRGN LBP SLC5A8 TPI1 GSTA4 FBXW5 ANGPTL3 BLVRB IDI1 BHLHE40 FETUB ENTPD8 EXPH5 SCP2 ALB MT1A RETSAT HMGCR FAM43A GPX3 ATP6V1C2 AKR1D1 TMEM86B SRXN1 TMEM176B ACMSD F12 APOC2 ANGPTL8 EBP HMGCS1 MIF FDPS C1R GSR THBS1 TXNL4B NAMPT RBP5 BRCA1 TTC7A MT-ATP8 MRPL23 SGK1 EGR1 DHCR24 FDFT1 PTGR1 SULT1E1 PIGR COP1 CCNL1 CHI3L2 INHBE HRG LAMB3 RPL37A SPTY2D1 PON1 CUX2 APMAP GALM MT1E ERO1B SOCS3 CYP11A1 LSS CCN1 ALAS1 PSAT1 ANXA2 GSTM2 GSTM3 HP GSTP1 RFLNA APCS CYB5A SELENBP1 ASAP3 EPHX1 FADS2 IGFBP2 ACSS2 SLCO4A1 TKT MT-ND5 TMEM97 TM7SF2 DHCR7 CCL24 BCL6 EFNA1 SQLE FST SMS C5 CES3 SC5D ABCA6 PHLDA1 CYP2C19 FOS ITIH3 BTG2 SAA1 OTC STS OSGIN1 PPM1K PCK1 APLNR MSMO1 GADD45B MARCO APOA2 LIPC FGA
